Source: Rummagene, which extracts columns of genes from supplementary tables. Genes are given as human symbols even where the study used another organism, and not in the table's order.

Genes (6): CD274 TREX1 NT5E ERBB2 CD47 ENPP1
Column: Table1.xlsx-sting_agonists-Target_Molecule

Paper: PMC11850258
